Paper: PMC9510933
Gene lists read by software from the paper's tables and supplementary files (Rummagene). Names were converted to human gene symbols, whatever the organism studied; row order is not kept.

Column: main.nxml--Gene
Caption: the proportions of signature B (P < 1 × 10−10, permutation test; Figure 3D; **Table 1**)  Genes associated with the proportionsof signature BNOTCH2PRDM9KMT2CPRSS3PCBP2SH2B3PABPC3WNT3GIPC3MUC16UNC13ANCOR1P1
Genes (11): GIPC3 KMT2C MUC16 NOTCH2 PABPC3 PCBP2 PRDM9 PRSS3 SH2B3 UNC13A WNT3

Column: mmc23.xlsx-Table_S3-Unnamed_9
Caption: Supplementary Table S3Validation list of mutations in the study
Genes (827): A2ML1 AACS AADAT ABCC1 ABCC10 ABCC3 ABCC8 ABCD4 ABLIM3 ACAP1 ACHE ACTN2 ACVR2B ACYP2 ADAMTS1 ADAMTS10 ADAMTS15 ADAMTS18 ADAMTS3 ADAMTS9 ADAP2 ADCY3 ADCY9 ADNP2 ADPRS ADRB2 AEBP1 AFF3 AFF4 AGO4 AK7 ALDH8A1 ALMS1 ALX3 AMDHD2 AMPD1 ANGEL2 ANK1 ANK3 ANKLE1 ANPEP AOC2 AOC3 AP1G1 AP2A1 AP2B1 APC APOB APOBEC2 APOL2 AQP4 ARF1 ARFGAP1 ARG1 ARHGAP21 ARHGAP32 ARHGEF15 ARHGEF16 ARHGEF19 ARID4A ARLN ASXL2 ATF6B ATG2A ATN1 ATP2B4 ATP4A ATP6V1H ATP9A AUH B4GALNT4 BAHCC1 BAHD1 BCAN BFAR BHLHE40 BIRC6 BLTP2 BMS1 BRI3 BRINP2 BRMS1 BTNL9 BYSL C10orf71 C11orf24 C3orf22 C5orf24 CACNA1E CACNA1G CADPS2 CALD1 CAPN10 CAPRIN1 CASC3 CASP7 CATSPERG CATSPERT CCAR2 CCDC12 CCDC146 CCDC87 CCDC88C CCHCR1 CCNB1IP1 CCNJL CDCA7L CDH11 CDH5 CDH8 CDK13 CEL CELF2 CELSR1 CELSR2 CENPF CEP128 CEP68 CEP95 CERT1 CFAP43 CFAP95 CHD5 CHD8 CHST1 CHST6 CIB2 CILP CIMIP2B CIPC CLCN6 CLCN7 CLDN14 CLEC4D CLMN CMYA5 CNGA3 CNNM2 CNP CNTRL COBL COG8 COL12A1 COL16A1 COL28A1 COL5A1 COL6A3 COL6A5 COL7A1 COPB2 CPA5 CPE CRLF1 CRYBG3 CRYL1 CRYM CSMD2 CUL4A CYB561 CYB561D1 DACT1 DBH DCHS1 DCLRE1A DDT DDX43 DERL1 DGKQ DHCR24 DHTKD1 DHX30 DHX9 DIP2C DIPK1B DIRAS1 DIS3L DIS3L2 DISP3 DLK2 DMXL2 DNAAF9 DNAH10 DNAH3 DNAH6 DNAJC12 DNHD1 DNMBP DNMT1 DNMT3A DOCK1 DOCK10 DOCK4 DOCK8 DOT1L DPRX DRAXIN DRC9 DSC1 DSC2 DSCAM DSCAML1 DSTYK DUSP7 DYNC1H1 DYNC2I1 DYSF ECEL1 ECHDC2 EEA1 EEF2K EEFSEC ELAPOR2 ELP3 ENG ENPEP ENTPD8 EPG5 EPHA5 EPHB1 EPHB2 EPHB4 EPN2 EPS15L1 ERAP2 ERCC2 ERMP1 ESPL1 ETFB EXOSC4 F2 F5 FABP3 FAM124B FAM171A2 FAM178B FAM32A FASN FAT1 FBN1 FBXO34 FCGBP FFAR2 FGF3 FGFR2 FHL3 FHOD1 FIBCD1 FIGN FLNB FLNC FLT1 FMN1 FRMD6 FSIP2 FTO FURIN FYB1 GALNT3 GBA3 GDPD1 GET3 GGA2 GHDC GIGYF1 GIMAP6 GJB5 GLT8D2 GMIP GNPAT GPANK1 GPR12 GPR142 GPR155 GPR156 GPR158 GPR179 GPR52 GREB1L GRM2 GTPBP2 GUSB H3C1 H6PD HACL2 HAUS8 HAX1 HDAC1 HDAC10 HDGFL1 HEATR1 HEATR9 HECA HECTD4 HECW1 HELZ2 HERC1 HEXIM2 HGFAC HIC2 HIVEP1 HIVEP2 HK3 HMCN1 HOOK3 HPN HPS1 HRH1 HRNR HS3ST1 HSPA14 HSPG2 HYOU1 IAPP IGF1R IGHMBP2 IGSF8 INCENP INPP4A INTS5 IRAG1 IRAK3 IREB2 IRS1 ITGA11 ITGA2 ITGA5 ITGA7 ITGAD ITGAX ITGB2 ITPR2 ITPRID2 JAK3 JARID2 JAZF1 JMJD7-PLA2G4B JMY JPH1 KATNIP KBTBD8 KCNC3 KCNG4 KCNH1 KCNJ10 KCNJ4 KCTD3 KDM4B KDM5A KIAA0319 KIF13A KIF14 KIF20B KIF3A KIF3C KIF5A KIT KLHDC8B KLHL36 KLHL9 KMT2D KRT10 KRT5 KRT74 KRT78 LAMA2 LAMP3 LARGE1 LDLR LETM1 LGALS1 LGR5 LHFPL5 LHX6 LIMCH1 LMTK2 LRBA LRCH4 LRFN3 LRIT1 LRP1 LRP2 LRRC8A LRRTM4 LSS LTBP1 LTBP2 MACO1 MACROD2 MADD MAMDC4 MAP2K7 MAP3K6 MAP4K2 MAPK8IP3 MAPRE2 MAPRE3 MCM4 MEGF8 MEX3D MFAP3L MICU2 MIEF1 MITF MLIP MLXIPL MOCS3 MPST MRPL16 MRPL47 MSANTD2 MSH3 MST1R MTOR MUC16 MUC5AC MUC6 MYB MYBPC3 MYCBP2 MYEF2 MYH11 MYH9 MYO18A MYO1E MYO5B MYO7B MYORG MYPN NADK2 NAPEPLD NARF NBAS NBEA NBEAL1 NBEAL2 NCAN NCOR1 NDRG2 NF1 NF2 NFE2 NFKB2 NHSL1 NIF3L1 NIPAL2 NKTR NOP2 NPAP1 NPHP4 NPHS1 NPTX1 NR2C2AP NRAP NRF1 NRG1 NSD1 NSD2 NTNG1 NUP188 NUP210 NYNRIN OBSL1 OGDH OLFM2 OLFML2A OLFML3 OR10G3 OR2K2 OR52W1 OR5D13 OTOF PALM3 PAPPA PARN PARP10 PCDH1 PCDH20 PCDHA9 PCDHGA1 PCDHGA2 PCDHGB4 PCID2 PCIF1 PCK1 PCNX3 PDILT PDLIM3 PDXK PDZD2 PDZRN4 PER1 PEX16 PGBD2 PGLYRP1 PHIP PHLPP1 PIGZ PIK3AP1 PIK3C2A PIK3C2B PKDREJ PLA2G6 PLCH2 PLCXD2 PLD3 PLEC PLEKHG4 PLEKHG6 PLEKHM3 PLOD1 PLPPR2 PLPPR4 PLXNA4 PLXNB1 PLXND1 PML PODXL POLR2A POM121L2 POMGNT2 POMT1 POT1 POU2F1 PPFIA1 PPL PPP1CB PPP2R1B PRAME PRDM2 PRKAR1B PRKCG PRKCZ PRM1 PRND PROCA1 PRORP PRPF6 PRRG2 PRSS23 PRTG PSEN1 PSMC5 PSMD13 PTCD1 PTCH1 PTDSS2 PTGFRN PTGS1 PTPN18 PTPN23 PTPN7 PTPRD PTPRJ PTPRS PTRHD1 PWWP2B RAB35 RAD23A RAI1 RANBP9 RASAL2 RASSF4 RBM15B RBM20 RBM4 RBM44 RBM6 RBMS3 RELN REN RERE RESF1 REV3L RFTN2 RFX7 RHOBTB2 RIPOR1 RIPOR3 RIT1 RMND1 RNF123 RNF19A RNF2 RNF213 RNF8 ROR2 RPA1 RPL4 RPS6KB2 RSPH4A RTEL1 RTL1 RUVBL2 SACS SALL2 SARDH SC5D SCAF1 SCAMP1 SCARB1 SCN3B SCN5A SCYL1 SDK2 SEC14L1 SEC16A SEC24B SEMA4C SEPTIN9 SETDB1 SETDB2 SGO2 SGSM3 SH3PXD2B SHISA6 SKP2 SLC12A3 SLC13A2 SLC13A5 SLC16A7 SLC22A16 SLC25A41 SLC25A45 SLC27A6 SLC28A3 SLC2A14 SLC34A2 SLC38A10 SLC41A1 SLC44A2 SLC45A4 SLC4A11 SLC4A2 SLC5A10 SLC5A9 SLC66A1 SLC6A16 SLC8A2 SLC9A1 SMARCA5 SMARCB1 SMC2 SMIM13 SMOX SND1 SNRPG SNX13 SNX33 SPAM1 SPATA18 SPATA2 SPEF2 SPEG SPEN SPINK5 SPOP SPPL2C SPTAN1 SPTBN2 SPTY2D1 SRRM2 SSC5D SSRP1 SSX2IP STAM STK10 STOM STON1 STON2 STRN4 STYK1 STYXL1 SUN5 SUSD5 SV2B SYBU SYNE1 SYNGAP1 SYNPO2 SYT10 SYT14 SZT2 TAF1A TANC1 TANC2 TANGO6 TARS1 TARS3 TAS1R2 TAX1BP1 TBC1D10A TBC1D14 TBC1D16 TBC1D4 TBC1D9 TCIRG1 TCN1 TDRD9 TEF TEKT2 TENM3 TENT5C TEP1 TET2 TET3 TEX14 TFAP4 TGFBRAP1 THAP6 THBS2 TLR3 TLR9 TMCC3 TMEM109 TMEM11 TMEM131 TMEM74B TNIP3 TNS3 TOGARAM2 TOP3A TOPAZ1 TOPORS TP63 TPO TRIM25 TRIM47 TRIM56 TRIM67 TRIM68 TRIM71 TRIO TRMT6 TRPV2 TRPV3 TSC22D1 TSPAN18 TSPEAR TTC27 TTF1 TTF2 TTN TUT4 UBA6 UBE2O UBE4B UBR1 UBXN10 UCP1 UGGT1 UGT1A10 ULK2 UNC13A UNC13B UNC13C UNC45B UNC5A UNC5CL URB2 USF3 USP25 USP34 UTP20 UTP4 VAMP1 VCAM1 VEZT VPS13A VPS13D VPS18 VPS4A VPS52 VSTM5 VWA5B1 WDR35 WDR37 WDR55 WDR64 WDR87 WDSUB1 WSB1 XIRP1 XIRP2 XPO7 XXYLT1 XYLT2 YLPM1 ZBED8 ZBTB20 ZBTB22 ZBTB26 ZBTB40 ZBTB43 ZBTB7C ZC3H12C ZCCHC14 ZEB1 ZFP36L1 ZFP64 ZFTRAF1 ZGPAT ZGRF1 ZMYM2 ZMYND11 ZNF142 ZNF202 ZNF211 ZNF224 ZNF23 ZNF230 ZNF250 ZNF280D ZNF311 ZNF333 ZNF462 ZNF469 ZNF516 ZNF521 ZNF528 ZNF541 ZNF606 ZNF608 ZNF839 ZNF843 ZNHIT3 ZSWIM3 ZXDC
